Paper: PMC3315599
Gene lists read by software from the paper's tables and supplementary files (Rummagene). Names were converted to human gene symbols, whatever the organism studied; row order is not kept.

Column: NIHMS349614-supplement-1.pdf-1-target
Caption: involvement by magnetic resonance imaging. The pedigrees of the studied families are shown in **Supplementary Fig. 1**
Genes (11): BAG3 DES DNAJB6 HSP90AA1 HSPA8 HSPB8 KRT18 MAP1LC3A MLF1 MYOT STUB1
